Gene lists read by software from the paper's tables and supplementary files (Rummagene). Names were converted to human gene symbols, whatever the organism studied; row order is not kept.

Genes (7): F2, F8, F5, ATP5PF, F3, F9, F7
Column: polymers-15-00700.nxml--Sample_Number
Caption: The orthogonal test results are shown in **Table 9**  Orthogonal test resultsF1F2F3F4F5F6F7F8F9

Paper: PMC9921374
